Paper: PMC11240276
Source: Rummagene, which extracts columns of genes from supplementary tables. Genes are given as human symbols even where the study used another organism, and not in the table's order.

Column: crc-24-0112_supplementary_table_s1_suppst1.pdf-0-Unnamed_1
Genes (7): BTLA, CD4, CD8A, CTLA4, FOLH1, ICOS, TNFRSF4

Column: crc-24-0112_supplementary_table_s2_suppst2.pdf-0-Unnamed_1
Genes (9): CCL2, CCL4, CCL5, CXCL10, IL10, IL15, IL2, IL4, IL6
